Paper: PMC8489129
Source: Rummagene, which extracts columns of genes from supplementary tables. Genes are given as human symbols even where the study used another organism, and not in the table's order.

Column: jcav12p6411.nxml--YAP_regulated_genes_in_HCC
Genes (15): TP73, RUNX2, KAT2B, CCN1, MYC, CCN2, EGR1, BAX, TBX5, ANKRD1, AREG, ABL1, ITGB2, AXL, ERBB4
